Paper: PMC11957058
Source: Rummagene, which extracts columns of genes from supplementary tables. Genes are given as human symbols even where the study used another organism, and not in the table's order.

Column: media-1.pdf-16-Biomarker; media-1.pdf-17-Biomarker; media-1.pdf-18-Biomarker; media-1.pdf-19-Unnamed_0; media-1.pdf-20-Unnamed_2; and 23 more
Genes (12): LCN2, IL5, CHI3L1, IL6, IL10, IL2, MMP9, CD14, CD163, IL4, IL13, IL7
